Paper: PMC9171682
Gene lists read by software from the paper's tables and supplementary files (Rummagene). Names were converted to human gene symbols, whatever the organism studied; row order is not kept.

Column: EMBR-23-e54157-s008.xlsx-Data_Analysis_stringent-Gene_names
Caption: particular hnRNPL and hnRNPLL (heterogeneous nuclear ribonucleoprotein L and L‐like) (Fig 2C and Dataset **EV1**)  Dataset EV1  Click here for additional data file
Genes (413): ABCF1, ACADM, ACLY, ACSL4, AGO1, AGO2, AGO3, AHNAK, AIFM1, AIMP1, ALYREF, AP3B1, AP3D1, AP3M1, APOBEC3B, APRT, ARCN1, ARF4, ATP1A1, ATP2A2, ATP5F1A, ATP5F1B, ATP5F1D, ATRIP, ATXN2, ATXN2L, BAG2, BANF1, BLVRA, C1QBP, C2CD5, CAD, CALR, CANX, CAPRIN1, CAPZA1, CAPZA2, CAPZB, CCT2, CCT3, CCT4, CCT5, CCT6A, CCT7, CCT8, CDC42, CDKN2AIP, CERS2, CHLSN, CHP1, CIRBP, CKM, CLTC, CMPK1, CMTR1, CNOT7, COLGALT1, COPA, COPB2, COPE, CPS1, CPSF6, CPSF7, CSDE1, CSNK2A2, DARS1, DAZAP1, DDOST, DDX1, DDX17, DDX21, DDX46, DDX5, DHX15, DHX30, DHX36, DHX57, DHX9, DIS3, DKC1, DNAJA1, DNAJA2, DNAJC9, DNM2, DSP, DYNC1H1, DYNC1I2, EEF1B2, EEF1D, EEF1G, EFTUD2, EHHADH, EIF2B2, EIF2S1, EIF2S2, EIF3I, EIF4A1, EIF4A3, EIF4G1, EIF5B, EIF6, ELAVL1, ELOB, ELOC, ENO1, EPRS1, ERCC2, ERH, ERLIN2, ESYT1, ETFA, EWSR1, FAM120A, FAU, FBL, FBLL1, FDPS, FEN1, FIBP, FLNC, FMR1, FUBP1, FUBP3, FUS, FXR1, FXR2, G3BP1, G3BP2, G6PD, GANAB, GAPDH, GAR1, GFPT1, GNAI3, GSN, GSTM3, H1-10, H4C1, HARS1, HDLBP, HNRNPA0, HNRNPA2B1, HNRNPA3, HNRNPAB, HNRNPC, HNRNPD, HNRNPDL, HNRNPF, HNRNPH1, HNRNPK, HNRNPL, HNRNPLL, HNRNPM, HNRNPR, HNRNPU, HNRNPUL1, HSD17B4, HSP90AA1, HSP90AB1, HSP90B1, HSPA1A, HSPA5, HSPA8, HSPA9, HSPB1, HSPD1, IARS1, IDH1, IGF2BP1, IGF2BP2, IGF2BP3, ILF2, ILF3, IMPDH2, IQGAP1, KARS1, KHDRBS1, KHSRP, KRT18, KRT6B, LARP1, LARP4, LARS1, LDHA, LDHB, LRPPRC, LRRC59, LSM14A, MAGEB2, MAP7, MCM3, MDH2, MOV10, MPRIP, MRPL19, MRPL49, MSH6, MSI1, MSI2, MTDH, MTHFD1, MYH10, MYH14, MYH9, MYL1, MYL6, MYL9, MYO1C, MYO1E, MYO6, NACA, NAP1L1, NHP2, NMNAT1, NMT1, NONO, NOP10, NOP56, NOP58, NPEPPS, NPM1, NSUN2, NUCLEOLIN, NUDT21, NUFIP2, NXF1, PABPC1, PABPC4, PABPN1, PAFAH1B1, PARP1, PC, PCNA, PDIA3, PDIA6, PFKP, PFN1, PGK1, PHGDH, PKM, PLEC, PLOD3, PMVK, POLR2E, PPIA, PPP1CA, PRDX1, PRDX3, PRKAR2A, PRKCSH, PRKDC, PRMT5, PRPF8, PRPS2, PRRC2A, PSMC1, PSME3, PTBP1, PUF60, PURA, PURB, PWP1, PYCR1, RAI14, RARS1, RBM14, RBM28, RBM3, RBM39, RBM45, RBM47, RBMS1, RBMS2, RBMX, RBPMS, RBPMS2, RNPS1, RO60, RPA1, RPA2, RPA3, RPL10A, RPL11, RPL12, RPL13, RPL14, RPL15, RPL18, RPL19, RPL21, RPL22, RPL23A, RPL27, RPL27A, RPL3, RPL31, RPL36, RPL4, RPL6, RPL7, RPL7A, RPL8, RPL9, RPLP1, RPLP2, RPN1, RPN2, RPS12, RPS13, RPS14, RPS19, RPS2, RPS20, RPS3, RPS3A, RPS6, RPS7, RPS8, RPS9, RTCB, RTRAF, RUVBL1, RUVBL2, SAR1A, SART3, SEC22B, SF3A1, SF3B1, SF3B2, SF3B3, SF3B6, SFPQ, SKIC8, SKP1, SLC16A3, SLC3A2, SLC7A5, SLIRP, SND1, SNRNP200, SNRPA, SNRPA1, SNRPD1, SNRPD3, SNRPF, SNU13, SRP14, SRP9, SRPK2, SRRM2, SRSF1, SRSF5, SRSF6, SRSF7, SRSF9, SSB, SSBP1, SSR1, SSR4, SSRP1, STRAP, SUB1, SYNCRIP, TALDO1, TARDBP, TARS1, TCP1, THOC3, THRAP3, THUMPD2, TIMM13, TMEM165, TMOD3, TMPO, TPI1, TPM1, TPM2, TPM3, TPM4, TRA2B, TRMT112, TSLIG3A, TSN, TUBA4A, TUBB, TUBB4B, TUFM, TXN, U2AF2, UBA1, UGDH, UNK, UPF1, USP10, VARS1, VCP, VIM, WDR77, XRCC5, XRCC6, XRN2, YBX1, YBX2, YBX3, YTHDC2, YWHAE, YWHAG, YWHAQ, YWHAZ, ZC3HAV1, ZFP36L1, ZFP36L2, ZNFX1

Column: EMBR-23-e54157-s008.xlsx-Data_Analysis_stringent-Gene_names3
Caption: particular hnRNPL and hnRNPLL (heterogeneous nuclear ribonucleoprotein L and L‐like) (Fig 2C and Dataset **EV1**)  Dataset EV1  Click here for additional data file
Genes (412): ABCF1, ACADM, ACLY, ACSL4, AGO1, AGO2, AGO3, AHNAK, AIFM1, AIMP1, ALYREF, AP3B1, AP3D1, AP3M1, APOBEC3B, APRT, ARCN1, ARF4, ATP1A1, ATP2A2, ATP5F1A, ATP5F1B, ATP5F1D, ATRIP, ATXN2, ATXN2L, BAG2, BANF1, BLVRA, C1QBP, C2CD5, CAD, CALR, CANX, CAPRIN1, CAPZA1, CAPZA2, CAPZB, CCT2, CCT3, CCT4, CCT5, CCT6A, CCT7, CCT8, CDC42, CDKN2AIP, CERS2, CHLSN, CHP1, CIRBP, CKM, CLTC, CMPK1, CMTR1, CNOT7, COLGALT1, COPA, COPB2, COPE, CPS1, CPSF6, CPSF7, CSDE1, CSNK2A2, DARS1, DAZAP1, DDOST, DDX1, DDX17, DDX21, DDX46, DDX5, DHX15, DHX30, DHX36, DHX57, DHX9, DIS3, DKC1, DNAJA1, DNAJA2, DNAJC9, DNM2, DSP, DYNC1H1, DYNC1I2, EEF1B2, EEF1D, EEF1G, EFTUD2, EHHADH, EIF2B2, EIF2S1, EIF2S2, EIF3I, EIF4A1, EIF4A3, EIF4G1, EIF5B, EIF6, ELAVL1, ELOB, ELOC, ENO1, EPRS1, ERCC2, ERH, ERLIN2, ESYT1, ETFA, EWSR1, FAM120A, FAU, FBL, FBLL1, FDPS, FEN1, FIBP, FLNC, FMR1, FUBP1, FUBP3, FUS, FXR1, FXR2, G3BP1, G3BP2, G6PD, GANAB, GAPDH, GAR1, GFPT1, GNAI3, GSN, GSTM3, H1-10, H4C1, HARS1, HDLBP, HNRNPA0, HNRNPA2B1, HNRNPA3, HNRNPAB, HNRNPC, HNRNPD, HNRNPDL, HNRNPF, HNRNPH1, HNRNPK, HNRNPL, HNRNPM, HNRNPR, HNRNPU, HNRNPUL1, HSD17B4, HSP90AA1, HSP90AB1, HSP90B1, HSPA1A, HSPA5, HSPA8, HSPA9, HSPB1, HSPD1, IARS1, IDH1, IGF2BP1, IGF2BP2, IGF2BP3, ILF2, ILF3, IMPDH2, IQGAP1, KARS1, KHDRBS1, KHSRP, KRT18, KRT6B, LARP1, LARP4, LARS1, LDHA, LDHB, LRPPRC, LRRC59, LSM14A, MAGEB2, MAP7, MCM3, MDH2, MOV10, MPRIP, MRPL19, MRPL49, MSH6, MSI1, MSI2, MTDH, MTHFD1, MYH10, MYH14, MYH9, MYL1, MYL6, MYL9, MYO1C, MYO1E, MYO6, NACA, NAP1L1, NHP2, NMNAT1, NMT1, NONO, NOP10, NOP56, NOP58, NPEPPS, NPM1, NSUN2, NUCLEOLIN, NUDT21, NUFIP2, NXF1, PABPC1, PABPC4, PABPN1, PAFAH1B1, PARP1, PC, PCNA, PDIA3, PDIA6, PFKP, PFN1, PGK1, PHGDH, PKM, PLEC, PLOD3, PMVK, POLR2E, PPIA, PPP1CA, PRDX1, PRDX3, PRKAR2A, PRKCSH, PRKDC, PRMT5, PRPF8, PRPS2, PRRC2A, PSMC1, PSME3, PTBP1, PUF60, PURA, PURB, PWP1, PYCR1, RAI14, RARS1, RBM14, RBM28, RBM3, RBM39, RBM45, RBM47, RBMS1, RBMS2, RBMX, RBPMS, RBPMS2, RNPS1, RO60, RPA1, RPA2, RPA3, RPL10A, RPL11, RPL12, RPL13, RPL14, RPL15, RPL18, RPL19, RPL21, RPL22, RPL23A, RPL27, RPL27A, RPL3, RPL31, RPL36, RPL4, RPL6, RPL7, RPL7A, RPL8, RPL9, RPLP1, RPLP2, RPN1, RPN2, RPS12, RPS13, RPS14, RPS19, RPS2, RPS20, RPS3, RPS3A, RPS6, RPS7, RPS8, RPS9, RTCB, RTRAF, RUVBL1, RUVBL2, SAR1A, SART3, SEC22B, SF3A1, SF3B1, SF3B2, SF3B3, SF3B6, SFPQ, SKIC8, SKP1, SLC16A3, SLC3A2, SLC7A5, SLIRP, SND1, SNRNP200, SNRPA, SNRPA1, SNRPD1, SNRPD3, SNRPF, SNU13, SRP14, SRP9, SRPK2, SRRM2, SRSF1, SRSF5, SRSF6, SRSF7, SRSF9, SSB, SSBP1, SSR1, SSR4, SSRP1, STRAP, SUB1, SYNCRIP, TALDO1, TARDBP, TARS1, TCP1, THOC3, THRAP3, THUMPD2, TIMM13, TMEM165, TMOD3, TMPO, TPI1, TPM1, TPM2, TPM3, TPM4, TRA2B, TRMT112, TSLIG3A, TSN, TUBA4A, TUBB, TUBB4B, TUFM, TXN, U2AF2, UBA1, UGDH, UNK, UPF1, USP10, VARS1, VCP, VIM, WDR77, XRCC5, XRCC6, XRN2, YBX1, YBX2, YBX3, YTHDC2, YWHAE, YWHAG, YWHAQ, YWHAZ, ZC3HAV1, ZFP36L1, ZFP36L2, ZNFX1

Column: EMBR-23-e54157-s008.xlsx-Sheet1-Unnamed_5
Caption: particular hnRNPL and hnRNPLL (heterogeneous nuclear ribonucleoprotein L and L‐like) (Fig 2C and Dataset **EV1**)  Dataset EV1  Click here for additional data file
Genes (16): DAZAP1, DIS3, HNRNPA0, HNRNPAB, HNRNPD, HNRNPDL, HNRNPL, HNRNPLL, IGF2BP2, MSI1, MSI2, RBPMS, RBPMS2, SNRPA, ZFP36L1, ZFP36L2

Column: EMBR-23-e54157-s012.xlsx-NTRAS_hnRNPL_exon_skipping-GeneID; EMBR-23-e54157-s012.xlsx-NTRAS_hnRNPL_exon_skipping-gene_symbol
Caption: 153 NTRAS‐controlled splicing events were also under hnRNPL surveillance (Fig 2G overlap, and Dataset **EV3**)  Dataset EV3  Click here for additional data file
Genes (57): ANXA2, APLP2, AURKA, AZIN1, CARD8, CD46, CLSTN1, COL8A1, CPNE1, CSNK2A1, CTSB, DCAF8, DSTN, EFEMP1, EGFL7, EIF4A2, EXOSC9, FBXW11, FLNB, GIGYF2, GLS, HYAL2, ISCU, KIF23, KLHL5, MYL6, MYO5A, NFIB, NIPA2, PAPOLA, PDCD10, PKP4, PODXL, PPFIBP1, PRMT2, PUF60, RAI14, RHOC, RLIM, RPL17, SAMD4A, SCAF11, SEC31A, SLC29A1, SNRNP70, SRSF7, SULF1, TCF25, TFPI, TGFBR2, THOC5, TIMM8B, TJP1, TRA2B, UGP2, WIPI2, ZEB1

Column: EMBR-23-e54157-s012.xlsx-NTRAS_hnRNPL_intron_retention-GeneID; EMBR-23-e54157-s012.xlsx-NTRAS_hnRNPL_intron_retention-gene_symbol
Caption: 153 NTRAS‐controlled splicing events were also under hnRNPL surveillance (Fig 2G overlap, and Dataset **EV3**)  Dataset EV3  Click here for additional data file
Genes (22): AP3D1, ARHGAP21, CD55, CEP170, CIRBP, CNBP, DCAF13, FLII, FNBP1L, HDAC7, MFF, NONO, PLEKHA1, PLK2, PNP, PSME2, RBM39, RLIG1, SORBS3, SREK1, STMN1, UBQLN1

Column: EMBR-23-e54157-s012.xlsx-NTRAS_hnRNPL_MXE-GeneID
Caption: 153 NTRAS‐controlled splicing events were also under hnRNPL surveillance (Fig 2G overlap, and Dataset **EV3**)  Dataset EV3  Click here for additional data file
Genes (39): ABCC1, ABI3BP, ABLIM1, AHSA1, AP1AR, APBB2, ATP6AP1, DLG1, FADS3, GMPR2, GNS, GPR161, IL32, JPT2, KIF23, LDLR, LTBP1, MACROH2A1, MAEA, MAP2K4, MED17, MELK, MTDH, NFIB, NFYC, NRG1, P4HA1, PARVB, PREPL, PRSS23, RALGPS2, RAP1GDS1, RIOK1, RNF121, SLC35B2, SNX1, TRIP12, TSPAN14, UBE2F

Column: EMBR-23-e54157-s012.xlsx-NTRAS_hnRNPL_MXE-gene_symbol
Caption: 153 NTRAS‐controlled splicing events were also under hnRNPL surveillance (Fig 2G overlap, and Dataset **EV3**)  Dataset EV3  Click here for additional data file
Genes (38): ABCC1, ABI3BP, ABLIM1, AHSA1, AP1AR, APBB2, ATP6AP1, DLG1, FADS3, GMPR2, GNS, GPR161, IL32, KIF23, LDLR, LTBP1, MACROH2A1, MAEA, MAP2K4, MED17, MELK, MTDH, NFIB, NFYC, NRG1, P4HA1, PARVB, PREPL, PRSS23, RALGPS2, RAP1GDS1, RIOK1, RNF121, SLC35B2, SNX1, TRIP12, TSPAN14, UBE2F

Column: EMBR-23-e54157-s012.xlsx-NTRAS_hnRNPL_A5_SS-GeneID; EMBR-23-e54157-s012.xlsx-NTRAS_hnRNPL_A5_SS-gene_symbol
Caption: 153 NTRAS‐controlled splicing events were also under hnRNPL surveillance (Fig 2G overlap, and Dataset **EV3**)  Dataset EV3  Click here for additional data file
Genes (8): MAP4K4, MRPS11, NOP56, OCIAD1, PABPC4, PARK7, PPFIBP1, PVR

Column: EMBR-23-e54157-s012.xlsx-NTRAS_hnRNPL_A3_SS-GeneID; EMBR-23-e54157-s012.xlsx-NTRAS_hnRNPL_A3_SS-gene_symbol
Caption: 153 NTRAS‐controlled splicing events were also under hnRNPL surveillance (Fig 2G overlap, and Dataset **EV3**)  Dataset EV3  Click here for additional data file
Genes (8): CHD3, EFEMP1, EIF2AK2, PCGF3, PSME2, RNF111, RPL22L1, WDR75

Column: EMBR-23-e54157-s011.xlsx-NTRAS_exon_skipping-GeneID
Caption: to evaluate whether NTRAS modulates splicing in HUVECs. Notably, NTRAS or hnRNPL silencing (Fig **EV2**)  Dataset EV2  Click here for additional data file
Genes (101): ACIN1, ANXA2, AP2M1, APLP2, ARHGAP17, AURKA, AZIN1, CARD8, CD46, CELF1, CLSTN1, COL8A1, COPB2, CPNE1, CSNK2A1, CTSB, DCAF8, DEGS1, DLG1, DNAJC5, DNMT1, DSTN, EFEMP1, EGFL7, EIF4A2, EXOSC9, FBXW11, FLNB, GIGYF2, GLS, GLT8D1, HNRNPD, HNRNPDL, HP1BP3, HRAS, HYAL2, IL32, ISCU, ITGA6, KIF23, KLHL5, KTN1, LYRM1, MAP4K4, MAPKAP1, MBNL1, MDM2, MORF4L2, MXRA7, MYL6, MYO5A, MYOF, NAP1L1, NF2, NFIB, NIPA2, OS9, PAPOLA, PDCD10, PGF, PHACTR2, PKP4, PODXL, PPFIBP1, PPP1R12A, PPP4R3A, PRMT2, PSME3IP1, PTPMT1, PUF60, PXN, RAI14, RBIS, RHOC, RLIM, RPL17, SAMD4A, SCAF11, SDHAF2, SEC31A, SLC29A1, SNRNP70, SRSF7, SUGT1, SULF1, SZRD1, TCF25, TFPI, TGFBR2, THOC5, TIMM8B, TJP1, TRA2A, TRA2B, TSPAN14, TUG1, UGP2, WIPI2, ZEB1, ZFAND5, ZNF618

Column: EMBR-23-e54157-s011.xlsx-NTRAS_exon_skipping-gene_symbol
Caption: to evaluate whether NTRAS modulates splicing in HUVECs. Notably, NTRAS or hnRNPL silencing (Fig **EV2**)  Dataset EV2  Click here for additional data file
Genes (102): ACIN1, ANXA2, AP2M1, APLP2, ARHGAP11B, ARHGAP17, AURKA, AZIN1, CARD8, CD46, CELF1, CLSTN1, COL8A1, COPB2, CPNE1, CSNK2A1, CTSB, DCAF8, DEGS1, DLG1, DNAJC5, DNMT1, DSTN, EFEMP1, EGFL7, EIF4A2, EXOSC9, FBXW11, FLNB, GIGYF2, GLS, GLT8D1, HNRNPD, HNRNPDL, HP1BP3, HRAS, HYAL2, IL32, ISCU, ITGA6, KIF23, KLHL5, KTN1, LYRM1, MAP4K4, MAPKAP1, MBNL1, MDM2, MORF4L2, MXRA7, MYL6, MYO5A, MYOF, NAP1L1, NF2, NFIB, NIPA2, OS9, PAPOLA, PDCD10, PGF, PHACTR2, PKP4, PODXL, PPFIBP1, PPP1R12A, PPP4R3A, PRMT2, PSME3IP1, PTPMT1, PUF60, PXN, RAI14, RBIS, RHOC, RLIM, RPL17, SAMD4A, SCAF11, SDHAF2, SEC31A, SLC29A1, SNRNP70, SRSF7, SUGT1, SULF1, SZRD1, TCF25, TFPI, TGFBR2, THOC5, TIMM8B, TJP1, TRA2A, TRA2B, TSPAN14, TUG1, UGP2, WIPI2, ZEB1, ZFAND5, ZNF618

Column: EMBR-23-e54157-s011.xlsx-NTRAS_intron_retention-GeneID; EMBR-23-e54157-s011.xlsx-NTRAS_intron_retention-gene_symbol
Caption: to evaluate whether NTRAS modulates splicing in HUVECs. Notably, NTRAS or hnRNPL silencing (Fig **EV2**)  Dataset EV2  Click here for additional data file
Genes (64): ANXA6, AP3D1, AQR, ARHGAP21, ARHGDIA, CD55, CDC42SE1, CEP170, CIRBP, CNBP, DCAF13, DDX24, DLG1, EIF4G2, FANCI, FLII, FLNB, FNBP1L, FXR1, GNL3, GPS2, HDAC7, HNRNPH1, IFI16, IL32, ILF3, KTN1, LAMP1, LTA4H, MAF1, MAGED1, MFF, MLXIP, MTA2, MTUS1, NONO, NSD1, OCIAD2, PDXDC1, PLEKHA1, PLK2, PNISR, PNP, PRP4K, PSME2, QRICH1, RBM39, RLIG1, RPL37A, RPS11, SLC29A1, SORBS3, SPHK1, SREK1, SRSF5, SRSF7, SSRP1, STMN1, STUB1, TRIM22, UBQLN1, YBX3, ZBTB35, ZDHHC13

Column: EMBR-23-e54157-s011.xlsx-NTRAS_mutually_exlusive_exons-GeneID
Caption: to evaluate whether NTRAS modulates splicing in HUVECs. Notably, NTRAS or hnRNPL silencing (Fig **EV2**)  Dataset EV2  Click here for additional data file
Genes (164): ABCC1, ABI3BP, ABLIM1, ADGRL4, AHSA1, AKT3, ANKRD11, ANKRD27, ANKRD28, ANXA2, AP1AR, APBB2, ARB2A, AREL1, ARHGEF7, ARMC1, ATF6B, ATP6AP1, ATP6V1D, BAZ1B, CAMSAP2, CEP192, CFAP36, CLTA, CNDP2, CNOT11, CNOT2, CTNND1, CUL2, DCTN6, DDAH2, DEK, DLG1, DOCK4, DPP8, DTWD1, DTX3L, DYNC1LI2, ECI2, EI24, EIF2AK1, EPB41L2, FADS3, FKBP10, FLOT1, FNBP1, FXR1, GATAD2A, GFPT1, GIPC1, GIT2, GMEB1, GMPR2, GNS, GPR161, GUK1, HACD3, HAUS1, HBS1L, HEXA, IFNGR2, IL32, IL6ST, ITGA2, JAG2, JPT2, KATNIP, KCTD20, KIF23, KLHDC3, LDLR, LTBP1, MACROH2A1, MAEA, MAP2K4, MAP4, MAP4K4, MARK3, MED13, MED17, MELK, MFF, MOV10L1, MPZL1, MTDH, NAP1L1, NASP, NDUFS1, NFIB, NFYC, NOL10, NPLOC4, NRG1, NTN4, NUP54, P4HA1, PARP12, PARVA, PARVB, PCID2, PECAM1, PKN2, PPP4R2, PREPL, PRKAR2A, PRKRA, PRSS23, PSMD13, PSME4, PTGR1, PTPN11, RAB5B, RAD51C, RALGPS2, RAP1GDS1, RDH11, RFTN1, RGL1, RHOJ, RIOK1, RNF121, RPN2, SBNO1, SEC11A, SEC31A, SKA1, SLC25A1, SLC35B2, SLC35F5, SLC71A2, SLFN11, SND1, SNX1, SNX14, SPATS2L, SPIDR, TAF13, TAOK1, TBC1D4, TBC1D5, TGFB1I1, TJP1, TLE3, TMEM147, TMEM245, TMEM39A, TPD52L2, TPM1, TRAPPC6B, TRIP12, TSPAN14, TSPAN15, TSPAN18, TYMS, UBE2F, UBE2J1, UQCC2, USP42, WDR26, WIPI2, XPO4, YME1L1, ZNF532, ZNF561

Column: EMBR-23-e54157-s011.xlsx-NTRAS_mutually_exlusive_exons-geneSymbol
Caption: to evaluate whether NTRAS modulates splicing in HUVECs. Notably, NTRAS or hnRNPL silencing (Fig **EV2**)  Dataset EV2  Click here for additional data file
Genes (163): ABCC1, ABI3BP, ABLIM1, ADGRL4, AHSA1, AKT3, ANKRD11, ANKRD27, ANKRD28, ANXA2, AP1AR, APBB2, ARB2A, AREL1, ARHGEF7, ARMC1, ATF6B, ATP6AP1, ATP6V1D, BAZ1B, CAMSAP2, CEP192, CFAP36, CLTA, CNDP2, CNOT11, CNOT2, CTNND1, CUL2, DCTN6, DDAH2, DEK, DLG1, DOCK4, DPP8, DTWD1, DTX3L, DYNC1LI2, ECI2, EI24, EIF2AK1, EPB41L2, FADS3, FKBP10, FLOT1, FNBP1, FXR1, GATAD2A, GFPT1, GIPC1, GIT2, GMEB1, GMPR2, GNS, GPR161, GUK1, HACD3, HAUS1, HBS1L, HEXA, IFNGR2, IL32, IL6ST, ITGA2, JAG2, KATNIP, KCTD20, KIF23, KLHDC3, LDLR, LTBP1, MACROH2A1, MAEA, MAP2K4, MAP4, MAP4K4, MARK3, MED13, MED17, MELK, MFF, MOV10L1, MPZL1, MTDH, NAP1L1, NASP, NDUFS1, NFIB, NFYC, NOL10, NPLOC4, NRG1, NTN4, NUP54, P4HA1, PARP12, PARVA, PARVB, PCID2, PECAM1, PKN2, PPP4R2, PREPL, PRKAR2A, PRKRA, PRSS23, PSMD13, PSME4, PTGR1, PTPN11, RAB5B, RAD51C, RALGPS2, RAP1GDS1, RDH11, RFTN1, RGL1, RHOJ, RIOK1, RNF121, RPN2, SBNO1, SEC11A, SEC31A, SKA1, SLC25A1, SLC35B2, SLC35F5, SLC71A2, SLFN11, SND1, SNX1, SNX14, SPATS2L, SPIDR, TAF13, TAOK1, TBC1D4, TBC1D5, TGFB1I1, TJP1, TLE3, TMEM147, TMEM245, TMEM39A, TPD52L2, TPM1, TRAPPC6B, TRIP12, TSPAN14, TSPAN15, TSPAN18, TYMS, UBE2F, UBE2J1, UQCC2, USP42, WDR26, WIPI2, XPO4, YME1L1, ZNF532, ZNF561

Column: EMBR-23-e54157-s011.xlsx-NTRAS_A5_SS-GeneID; EMBR-23-e54157-s011.xlsx-NTRAS_A5_SS-gene_symbol
Caption: to evaluate whether NTRAS modulates splicing in HUVECs. Notably, NTRAS or hnRNPL silencing (Fig **EV2**)  Dataset EV2  Click here for additional data file
Genes (18): APLP2, CENPW, CNOT1, HNRNPC, HNRNPH3, KIF2A, MAP4K4, MRPS11, NOP56, OCIAD1, OS9, PABPC4, PARK7, PPFIBP1, PPP1R12A, PVR, RPS2, TAX1BP1

Column: EMBR-23-e54157-s011.xlsx-NTRAS_A3_SS-GeneID; EMBR-23-e54157-s011.xlsx-NTRAS_A3_SS-gene_symbol
Caption: to evaluate whether NTRAS modulates splicing in HUVECs. Notably, NTRAS or hnRNPL silencing (Fig **EV2**)  Dataset EV2  Click here for additional data file
Genes (26): CARS1, CHD3, CNDP2, DNAJC10, EFEMP1, EIF2AK2, EIF4A2, HIF1A, ILK, KHDC4, MACROH2A1, MATR3, MGRN1, MORF4L2, NCOR2, NOP2, PCGF3, PSME2, RBM39, RNF111, RPL22L1, SH3BP2, SMTN, TAF1D, USP48, WDR75

Column: EMBR-23-e54157-s011.xlsx-hnRNPL_exon_skipping-GeneID; EMBR-23-e54157-s011.xlsx-hnRNPL_exon_skipping-gene_symbol
Caption: to evaluate whether NTRAS modulates splicing in HUVECs. Notably, NTRAS or hnRNPL silencing (Fig **EV2**)  Dataset EV2  Click here for additional data file
Genes (171): ACSL3, ANKLE2, ANLN, ANXA2, AP2M1, APLP2, APP, ASAP1, AURKA, AZIN1, CAPRIN2, CARD8, CAST, CD164, CD46, CD55, CD59, CEBPZOS, CEP164, CEP63, CLSTN1, COL8A1, CPNE1, CRCP, CSNK2A1, CTSB, CTTN, DAB2, DCAF8, DHX9, DNM2, DSTN, DZIP1, EFEMP1, EGFL7, EIF4A2, EIF4G2, EMP1, ERC1, ETS2, EXOSC9, FAM107B, FBXW11, FBXW7, FHL2, FIP1L1, FLNA, FLNB, FN1, GATAD2A, GIGYF2, GLS, GUCD1, HDAC7, HMGXB4, HNRNPA2B1, HNRNPC, HNRNPD, HNRNPH1, HYAL2, IFI44, IFT20, ISCU, KANK2, KIF23, KLHL5, KMT2A, KTN1, L3MBTL3, LAMB1, LTA4H, MAP4, MAX, MICAL2, MIMS1, MMS19, MPRIP, MRRF, MSL1, MTDH, MTMR2, MYL6, MYO5A, NAP1L1, NASP, NCOR1, NEK6, NFIB, NIPA2, NT5C3A, NUMB, PAM, PAPOLA, PCBP2, PDCD10, PEA15, PKP4, PLSCR4, PODXL, PPFIBP1, PPHLN1, PRMT2, PRUNE2, PSMC5, PSME3IP1, PTRH2, PUF60, PXDN, RAI14, RALY, RAPH1, RBM3, RBM39, REPS1, RERE, RHOC, RLIM, RPL17, RPRD2, RPS24, RWDD2B, SAMD4A, SCAF11, SEC11A, SEC31A, SECISBP2L, SEMA3F, SEMA6D, SERPINB6, SERPINB8, SH3BGRL, SLC29A1, SMARCA4, SNRNP70, SPATS2, SPIN1, SRSF11, SRSF6, SRSF7, STEAP1B, STEAP3, STYX, SULF1, SUN1, TCEAL9, TCF25, TFPI, TGFBR2, THAP12, THOC5, TIMM8B, TJP1, TLK2, TM2D1, TPP2, TRA2B, TRIM37, TRIP12, TSC22D2, TXNL4A, UBA2, UBE2D2, UGP2, VCL, VEGFA, VPS26B, VPS29, WARS1, WIPI2, ZEB1, ZYX

Column: EMBR-23-e54157-s011.xlsx-hnRNPL_intron_retention-GeneID
Caption: to evaluate whether NTRAS modulates splicing in HUVECs. Notably, NTRAS or hnRNPL silencing (Fig **EV2**)  Dataset EV2  Click here for additional data file
Genes (97): ABL2, ADAMTS1, AKT1, ANAPC5, AP3D1, ARHGAP21, BAP1, BDH2, CCDC90B, CD151, CD46, CD55, CENPT, CEP170, CIRBP, CLK1, CNBP, DBNL, DCAF13, DDX5, DMAC2, EFTUD2, EIF4G2, EXOSC9, FBXO9, FLII, FN1, FNBP1L, GSTK1, HDAC7, HDLBP, HELZ2, HK1, HNRNPH1, ILKAP, ISCU, ITGA5, JUP, LEMD2, LMNA, MAGED2, MARCHF6, MARS1, MAT2A, MFF, MINK1, MLX, NAA40, NAGK, NELFCD, NONO, NPC1, NPEPPS, NSMF, NUCLEOLIN, NUMA1, ORMDL1, OS9, PKD1, PKN1, PLEKHA1, PLK2, PNP, PPIE, PPP2R2A, PPP4C, PSMC4, PSMD4, PSME2, RACK1, RBM25, RBM39, RBM6, RLIG1, RNF214, SGK1, SH3BP2, SH3TC1, SLC25A3, SORBS3, SREK1, SRRM1, STAT2, STMN1, TAF1D, THOC1, TMEM147, TMEM259, TOX4, TTC19, UBE2D3, UBQLN1, UBXN4, UGP2, UQCRQ, VEGFA, YBX3

Column: EMBR-23-e54157-s011.xlsx-hnRNPL_intron_retention-gene_symbol
Caption: to evaluate whether NTRAS modulates splicing in HUVECs. Notably, NTRAS or hnRNPL silencing (Fig **EV2**)  Dataset EV2  Click here for additional data file
Genes (95): ABL2, ADAMTS1, AKT1, ANAPC5, AP3D1, ARHGAP21, BAP1, BDH2, CCDC90B, CD151, CD46, CD55, CENPT, CEP170, CIRBP, CLK1, CNBP, DBNL, DCAF13, DDX5, DMAC2, EFTUD2, EIF4G2, EXOSC9, FBXO9, FLII, FN1, FNBP1L, GSTK1, HDAC7, HDLBP, HELZ2, HK1, HNRNPH1, ILKAP, ISCU, ITGA5, JUP, LEMD2, LMNA, MAGED2, MAT2A, MFF, MINK1, MLX, NAA40, NAGK, NELFCD, NONO, NPC1, NPEPPS, NSMF, NUCLEOLIN, NUMA1, ORMDL1, OS9, PKD1, PKN1, PLEKHA1, PLK2, PNP, PPIE, PPP2R2A, PPP4C, PSMC4, PSMD4, PSME2, RACK1, RBM25, RBM39, RBM6, RLIG1, RNF214, SGK1, SH3BP2, SH3TC1, SLC25A3, SORBS3, SREK1, SRRM1, STAT2, STMN1, TAF1D, THOC1, TMEM147, TMEM259, TOX4, TTC19, UBE2D3, UBQLN1, UBXN4, UGP2, UQCRQ, VEGFA, YBX3

Column: EMBR-23-e54157-s011.xlsx-hnRNPL_mutually_exclusive_exons-GeneID
Caption: to evaluate whether NTRAS modulates splicing in HUVECs. Notably, NTRAS or hnRNPL silencing (Fig **EV2**)  Dataset EV2  Click here for additional data file
Genes (206): ABCC1, ABI3BP, ABLIM1, ACP1, ACSL3, ADAM17, AHSA1, AP1AR, AP2A2, AP3S1, APBB2, ARL1, ASCC3, ATG5, ATP11A, ATP5MC1, ATP6AP1, BARD1, BCAS2, BCL7C, BRAP, BSDC1, CANX, CARD8, CCDC25, CCNY, CCT2, CD164, CDK7, CELF2, CEMIP2, CENPK, CFAP36, CNOT1, CNOT8, CNST, COL8A1, COP1, COPS6, CORO1C, CRCP, CS, CSNK2A1, CUL5, CYP20A1, CYRIB, DAPK1, DCBLD1, DCBLD2, DECR2, DET1, DLG1, DLST, DNM1L, DPH5, DPP8, DPY30, DYM, EIF2A, EIF2AK2, ELOVL1, EPB41, ERCC1, EVI5, FADS3, FANCI, FCHO2, FXYD5, GIT2, GLB1, GMPR2, GNS, GPR161, GSR, GSTK1, GSTP1, HACD3, HAGH, HP1BP3, HPF1, IL32, INPP5A, INTS10, ITGB5, JPT2, KAT7, KIAA1191, KIF23, LAMB2, LDHA, LDLR, LRRFIP2, LTBP1, MACROH2A1, MADD, MAEA, MAP2K4, MDN1, ME1, MED13L, MED17, MELK, MITD1, MOV10L1, MTDH, MX1, MYRIP, NAA60, NASP, NET1, NF2, NFIB, NFYC, NONO, NOTCH1, NQO1, NR2C1, NRG1, NT5C2, NUP133, NUP43, ODF2, P4HA1, PANK3, PARK7, PARN, PARVB, PHLPP2, PI4KA, PIP5K1C, PPP1R12A, PPP4R1, PRDM10, PREPL, PRSS23, PSMA4, PSMD13, PTPRF, PUS7, PXN, RAB1A, RAB28, RABEP1, RABEPK, RAD17, RALGPS2, RALY, RAP1GDS1, RASA1, RIOK1, RNF121, RPN2, RSRC1, RTN3, SAR1B, SCAF8, SCFD1, SCP2, SECISBP2, SELE, SENP2, SEPTIN2, SF3B3, SLC35B2, SNF8, SNX1, SP100, SP140L, SRCAP, SRM, TAF2, TASP1, TBCD, TCF3, TLK1, TMEM135, TMEM25, TMTC1, TOM1L2, TRAF3, TRAF7, TRIP12, TSPAN14, TSPAN4, TSPAN5, TSPAN6, TXNDC15, UBE2F, UBE2G1, UBE2Q2, VAPA, VARS1, VMP1, WASF3, WIPF2, XAF1, XPO6, ZC3H14, ZCCHC17, ZMYM4, ZMYND11, ZMYND8, ZNF185, ZNF326, ZNF346, ZNF532

Column: EMBR-23-e54157-s011.xlsx-hnRNPL_mutually_exclusive_exons-gene_symbol
Caption: to evaluate whether NTRAS modulates splicing in HUVECs. Notably, NTRAS or hnRNPL silencing (Fig **EV2**)  Dataset EV2  Click here for additional data file
Genes (204): ABCC1, ABI3BP, ABLIM1, ACP1, ACSL3, ADAM17, AHSA1, AP1AR, AP2A2, AP3S1, APBB2, ARL1, ASCC3, ATG5, ATP11A, ATP5MC1, ATP6AP1, BARD1, BCAS2, BCL7C, BRAP, BSDC1, CANX, CARD8, CCDC25, CCNY, CCT2, CD164, CDK7, CELF2, CEMIP2, CENPK, CFAP36, CNOT1, CNOT8, CNST, COL8A1, COP1, COPS6, CORO1C, CRCP, CS, CSNK2A1, CUL5, CYP20A1, CYRIB, DAPK1, DCBLD1, DCBLD2, DECR2, DET1, DLG1, DLST, DNM1L, DPH5, DPP8, DPY30, DYM, EIF2A, EIF2AK2, ELOVL1, EPB41, ERCC1, EVI5, FADS3, FANCI, FCHO2, FXYD5, GIT2, GLB1, GMPR2, GNS, GPR161, GSR, GSTK1, GSTP1, HACD3, HAGH, HP1BP3, HPF1, IL32, INPP5A, INTS10, ITGB5, KAT7, KIAA1191, KIF23, LAMB2, LDHA, LDLR, LRRFIP2, LTBP1, MACROH2A1, MADD, MAEA, MAP2K4, MDN1, ME1, MED13L, MED17, MELK, MITD1, MOV10L1, MTDH, MX1, MYRIP, NAA60, NASP, NET1, NF2, NFIB, NFYC, NONO, NOTCH1, NQO1, NR2C1, NRG1, NT5C2, NUP133, NUP43, ODF2, P4HA1, PANK3, PARK7, PARN, PARVB, PHLPP2, PI4KA, PIP5K1C, PPP1R12A, PPP4R1, PRDM10, PREPL, PRSS23, PSMA4, PSMD13, PTPRF, PUS7, PXN, RAB1A, RAB28, RABEP1, RABEPK, RAD17, RALGPS2, RALY, RAP1GDS1, RASA1, RIOK1, RNF121, RPN2, RSRC1, RTN3, SAR1B, SCAF8, SCFD1, SCP2, SECISBP2, SELE, SENP2, SF3B3, SLC35B2, SNF8, SNX1, SP100, SP140L, SRCAP, SRM, TAF2, TASP1, TBCD, TCF3, TLK1, TMEM135, TMEM25, TMTC1, TOM1L2, TRAF3, TRAF7, TRIP12, TSPAN14, TSPAN4, TSPAN5, TSPAN6, TXNDC15, UBE2F, UBE2G1, UBE2Q2, VAPA, VARS1, VMP1, WASF3, WIPF2, XAF1, XPO6, ZC3H14, ZCCHC17, ZMYM4, ZMYND11, ZMYND8, ZNF185, ZNF326, ZNF346, ZNF532

Column: EMBR-23-e54157-s011.xlsx-hnRNPL_A5_SS-GeneID; EMBR-23-e54157-s011.xlsx-hnRNPL_A5_SS-geneSymbol
Caption: to evaluate whether NTRAS modulates splicing in HUVECs. Notably, NTRAS or hnRNPL silencing (Fig **EV2**)  Dataset EV2  Click here for additional data file
Genes (31): ACTL6A, ADD1, AKAP8L, BDH2, BGN, DCUN1D4, EIF4G2, LAMA4, MAP4K4, MED12, MRPL21, MRPS11, MTCH1, NOC2L, NOP56, NT5C, OCIAD1, PABPC4, PARK7, PPFIBP1, PPIA, PVR, REPS1, RPL3, SMC4, TCF4, TXNRD1, USF1, VCL, WDR26, ZBED11

Column: EMBR-23-e54157-s011.xlsx-hnRNPL_A3_SS-GeneID
Caption: to evaluate whether NTRAS modulates splicing in HUVECs. Notably, NTRAS or hnRNPL silencing (Fig **EV2**)  Dataset EV2  Click here for additional data file
Genes (35): ACIN1, ANKHD1, APRT, ARFRP1, ARHGEF2, BCOR, BRD9, CDCA7L, CHD3, CHD4, DDX54, EFEMP1, EIF2AK2, HDLBP, HNRNPC, MORF4L2, MVP, NCLN, PCGF3, PFN2, PPP4R1, PSME2, PXN, QKI, RAD23A, RELA, RNF111, RPL22L1, SDF4, SEPTIN2, SERBP1, SMARCA4, TIAL1, VPS54, WDR75

Column: EMBR-23-e54157-s011.xlsx-hnRNPL_A3_SS-gene_symbol
Caption: to evaluate whether NTRAS modulates splicing in HUVECs. Notably, NTRAS or hnRNPL silencing (Fig **EV2**)  Dataset EV2  Click here for additional data file
Genes (34): ACIN1, ANKHD1, APRT, ARFRP1, ARHGEF2, BCOR, BRD9, CDCA7L, CHD3, CHD4, DDX54, EFEMP1, EIF2AK2, HDLBP, HNRNPC, MORF4L2, MVP, NCLN, PCGF3, PFN2, PPP4R1, PSME2, PXN, QKI, RAD23A, RELA, RNF111, RPL22L1, SDF4, SERBP1, SMARCA4, TIAL1, VPS54, WDR75
